Source: Rummagene, which extracts columns of genes from supplementary tables. Genes are given as human symbols even where the study used another organism, and not in the table's order.

Genes (6): GAPDH, GATA3, IL10, IL2, IL4, TBX21
Column: 12917_2020_2648_MOESM1_ESM.doc-0-Gene
Caption: Splenocytes were incubated with Con A (2.5 μg/ml) and H9–Ag (0.**1**)  Additional file 1: Table S1. Primer used for RT-qPCR

Paper: PMC7648552
